Gene lists read by software from the paper's tables and supplementary files (Rummagene). Names were converted to human gene symbols, whatever the organism studied; row order is not kept.

Genes (7): BRCA1, RCHY1, RLIM, RNF8, SNURF, TRIM24, TRIM25
Column: v1.xml-Table_2-Coregulator

Genes (7): BRCA1, MNAT1, RCHY1, RLIM, RNF4, RNF8, TRIM25
Column: v1.xml-Table_2-Ring_Finger_Designation

Paper: PMC4457637
